Gene lists read by software from the paper's tables and supplementary files (Rummagene). Names were converted to human gene symbols, whatever the organism studied; row order is not kept.

Genes (1876): A1BG, AAK1, ABCA1, ABCA7, ABCB6, ABCC1, ABHD11, ABHD17A, ABHD17C, ABHD2, ABHD5, ABITRAM, ABLIM1, ABLIM2, ABRACL, ABT1, ABTB1, ACAA2, ACAD10, ACADS, ACBD4, ACOT11, ACSF3, ACSS1, ACTN4, ADA, ADA2, ADAMTS19, ADAMTS7, ADARB1, ADAT1, ADAT3, ADCK1, ADCK5, ADCY3, ADCY7, ADCYAP1, ADD3, ADGRB2, ADGRG1, ADGRL2, ADGRL3, ADORA2B, ADPRS, AEBP1, AFAP1L2, AFDN, AGAP3, AGO2, AGPAT2, AGPAT4, AGTPBP1, AHDC1, AHI1, AHSP, AIDA, AIF1L, AK2, AKAP12, AKR1A1, AKR1C1, AKR1C3, AKR1C4, AKT1, ALCAM, ALDH1A2, ALDH2, ALG3, AMBRA1, AMIGO3, AMMECR1, AMN, AMPD3, AMZ1, ANGPT1, ANGPTL6, ANKFY1, ANKRD1, ANKRD16, ANKRD20A1, ANKRD23, ANKRD33B, ANKRD37, ANKRD46, ANKRD9, ANKS6, ANTXR1, ANTXR2, ANXA2, ANXA2R, ANXA3, APBB1IP, APLN, APOBEC3C, APOBEC3D, APOBEC3F, APOBEC3G, APOBEC3H, APOE, APOL6, APRT, AQP3, AR, ARAP2, ARF3, ARHGAP12, ARHGAP21, ARHGAP26, ARHGAP29, ARHGAP4, ARHGAP42, ARHGAP45, ARHGDIB, ARHGEF10, ARHGEF3, ARHGEF7, ARID1B, ARID5A, ARIH2, ARL17A, ARL2, ARMC1, ARPC1A, ARPP21, ARRDC2, ARSA, ARVCF, ASB1, ASB13, ASB9, ASF1B, ASH2L, ASIC1, ASNS, ASPHD1, ATE1, ATF1, ATF3, ATF5, ATF7IP2, ATG2A, ATG9B, ATP11B, ATP1A1, ATP1A3, ATP1B1, ATP2B4, ATP5F1C, ATP6V0A1, ATP6V0A4, ATP6V0E2, ATP6V1C1, ATP7A, ATP8A2, ATXN3, ATXN7L1, AUTS2, AVPI1, AXIN2, AZIN1, B3GALT4, B4GALT3, B9D1, BAGE, BAGE4, BAHCC1, BAMBI, BASP1, BATF, BATF3, BAZ1A, BBC3, BBS4, BCDIN3D, BCL2L15, BCL6, BCL7C, BCL9L, BCLAF3, BCOR, BCR, BDH1, BEND4, BID, BIK, BIRC3, BLOC1S6, BLVRA, BLVRB, BMERB1, BMF, BMI1, BMP2K, BMX, BNIP3, BNIPL, BORCS7, BRI3BP, BST2, BTBD17, BTBD6, BTF3, BTG3, BTNL8, C12orf75, C14orf93, C16orf54, C16orf89, C19orf12, C20orf141, C21orf58, C2CD2L, C3, C4BPB, C5orf58, C6orf52, C8orf58, C8orf82, C9orf43, CA2, CACNA1C, CADM1, CALM3, CALML3, CALR, CALU, CALY, CAMK1D, CAMK2D, CAMK2G, CAMK2N2, CAMK4, CAMKK1, CAPN2, CAPS2, CAPZB, CARD16, CARM1, CARMIL2, CASP10, CAVIN3, CBFA2T2, CBFA2T3, CBR3, CCAR1, CCDC102A, CCDC167, CCDC18, CCDC180, CCDC186, CCDC28B, CCDC33, CCDC69, CCDC7, CCDC78, CCDC88B, CCDC88C, CCL1, CCN1, CCNG2, CCNJL, CCR10, CCRL2, CCS, CD1B, CD2, CD247, CD27, CD28, CD300A, CD34, CD3D, CD4, CD40LG, CD44, CD5, CD52, CD53, CD6, CD63, CD72, CD9, CDADC1, CDC25B, CDC34, CDC37, CDH22, CDH4, CDK3, CDK5RAP1, CDKL5, CDKN2A, CDKN3, CDON, CDR2L, CEL, CELA1, CENPF, CENPN, CERCAM, CFAP107, CFAP184, CFAP68, CFAP92, CFAP97, CFH, CFTR, CGN, CGRRF1, CHAT, CHCHD10, CHID1, CHKB, CHMP4A, CHN2, CHRNA3, CHRNA9, CHRNB1, CHRNE, CHST12, CHST6, CIB2, CIB3, CIMAP1D, CIZ1, CLCF1, CLCN5, CLDN5, CLDN7, CLEC2D, CLEC4M, CLEC7A, CLSTN3, CMTM1, CMTM2, CMTM4, CMTM8, CNIH3, CNKSR3, CNN2, CNOT12, CNPY4, CNTD1, COA6, COIL, COL17A1, COL24A1, COL4A1, COL5A1, COMMD3, COMMD5, COMT, COMTD1, COPG2, COQ10A, COQ7, COQ8A, CORO1A, CORO1B, CORO2A, CORO6, COX6A1, CPA2, CPA4, CPA5, CPVL, CPXM2, CR2, CRABP1, CRACR2B, CREB1, CREB3L2, CREB5, CREG1, CRIP1, CROCC, CRTC1, CRYAA, CSAG1, CSAG2, CSAG3, CSF1, CSNK2A1, CSRP1, CST3, CST5, CSTF3, CTCF, CTDSPL, CTHRC1, CTNNAL1, CTNNB1, CTNNBL1, CTRC, CTSA, CTSC, CTSD, CTSF, CTSG, CTSH, CTSO, CTTN, CTTNBP2, CUL5, CWF19L1, CXCL16, CXCR5, CXXC1, CXXC4, CXXC5, CYB5R3, CYFIP1, CYFIP2, CYGB, CYP4F8, CYRIB, CYSTM1, CZIB, D2HGDH, DACH1, DAND5, DBN1, DCAF10, DCAF4, DCAF5, DCAF6, DCDC2, DCLK2, DCST2, DDR1, DDX47, DDX60, DDX60L, DEAF1, DECR1, DEF8, DENND4C, DERA, DGAT1, DGKA, DHCR24, DHCR7, DHRS7, DHX33, DIABLO, DIP2C, DIPK1B, DISP2, DKK1, DLK2, DMAC2, DMPK, DMTN, DNAH14, DNAJB13, DNAJB2, DNM1L, DNPH1, DNTT, DOCK5, DOCK7, DPEP1, DPEP3, DPP7, DPY19L4, DQX1, DRAM1, DRD4, DSCAML1, DSTN, DUOXA1, DUS3L, DUSP1, DYNC2I2, DYNLL1, DYNLL2, DYNLT2B, DYRK2, DYRK3, EAPP, EBF4, EBLN2, EBPL, ECE2, ECHDC1, ECHDC2, ECHDC3, ECM1, ECRG4, EDEM2, EEF2, EFCAB3, EFEMP1, EFNA1, EFNB2, EFR3A, EGFL7, EGLN1, EHD2, EIF1B, EIF2B4, EIF4EBP1, EIF4G3, EIF5AL1, ELAPOR1, ELFN2, ELMO1, ELOC, EMB, EMID1, EMILIN1, EML4, EMP2, EMX1, EN2, ENDOD1, ENDOG, ENHO, ENO1, ENSA, ENTPD2, EOGT, EPB41, EPB41L1, EPB41L2, EPB41L5, EPC1, EPHB6, EPOP, ERBB2, ERG, ERGIC1, ERLN, ERP27, ERP29, ETNK1, ETS2, EVI2A, EVL, EVX1, EWSR1, EXOC3L1, EXOC7, EXOG, EXT2, F11R, F2RL2, F3, FADS1, FADS2, FAM110A, FAM117A, FAM117B, FAM124B, FAM149A, FAM151A, FAM177A1, FAM184A, FAM216A, FAM3B, FAM43A, FAM50A, FAM53B, FAM78A, FAM89A, FANCD2, FARP1, FARS2, FASN, FAT1, FBRSL1, FBXL17, FBXO15, FBXW11, FBXW5, FCER1G, FDFT1, FDXR, FGD3, FGFR1, FGFR2, FGFR3, FGR, FHDC1, FHIP2A, FHL1, FHL2, FJX1, FKBP1A, FKBP4, FKBP7, FLCN, FLOT1, FLYWCH1, FMN1, FNBP1, FNBP4, FOXJ3, FOXO1, FRAT2, FRMD4A, FRMPD3, FSD1, FSTL1, FUZ, FXN, FXYD2, FXYD5, FXYD6, FYTTD1, G2E3, G3BP2, GAB3, GABARAPL2, GABPB2, GABRB2, GABRD, GAD2, GADD45A, GADD45B, GADD45G, GAL, GALM, GALNT14, GALNT18, GALNT2, GALNT6, GALT, GANAB, GARRE1, GATD3, GBF1, GBP4, GBP5, GCC2, GCHFR, GCNT1, GDAP1, GDF11, GDPD1, GFI1B, GFRA3, GFUS, GGA2, GGACT, GIMAP6, GIMAP7, GJC2, GLCCI1, GLDC, GLI4, GLIPR2, GLRX2, GLYCTK, GMDS, GNA11, GNA12, GNAI2, GNAZ, GNG10, GNPTAB, GNS, GOLGA4, GOLGA6C, GOLGA8A, GPA33, GPAT2, GPATCH2, GPD2, GPR146, GPR150, GPR160, GPR162, GPR68, GPR88, GPRIN1, GPS1, GPSM1, GPT2, GRAMD1C, GRAMD4, GRID1, GRIN2C, GRM8, GSR, GSTO1, GTF2A1, GTF2A2, GTF3C5, GYPC, GZMA, GZMB, GZMH, H1-0, H2AC13, H2AC21, H2AC8, H2BC12, H2BC14, H3-3B, H3C10, H3C15, H3C2, H3C3, H3C4, H3C7, H3C8, HACD1, HAGHL, HAPLN3, HAUS7, HBEGF, HCFC1, HCFC2, HCST, HDAC2, HDAC5, HDGF, HDGFL1, HDHD2, HEBP1, HECA, HECTD2, HELZ2, HEMGN, HERC2, HERC4, HERC6, HES5, HES6, HEXB, HFE, HHEX, HK1, HMGCR, HMGN5, HNRNPA2B1, HNRNPA3, HNRNPUL1, HOMER3, HOOK3, HOXA10, HOXA5, HOXA6, HOXA9, HOXB2, HOXB3, HOXB4, HOXB5, HOXB6, HOXC4, HS6ST1, HSDL2, HSPG2, HTATIP2, HTATSF1, HTR2A, HTT, HYI, HYKK, ICAM2, ICOS, ID1, ID2, ID3, IDH1, IER2, IFFO2, IFI16, IFI44, IFI6, IFITM2, IFT43, IGF1R, IGFALS, IGFBP5, IGLL1, IGSF8, IKZF2, IL15, IL17RA, IL1RAPL1, IL32, IL40, IL7, IL9R, IMPDH2, ING2, ING3, INPP4A, INPP5D, INPPL1, INSIG1, INVS, IQGAP2, IQSEC2, IQSEC3, IRAG1, IRAG2, IRF5, IRS1, IRX1, IRX3, IRX4, ISCU, ISG15, ISG20, ITGA4, ITGA6, ITGAL, ITGB2, ITGB5, ITM2C, ITPKB, ITPR2, ITPR3, JAK3, JAKMIP1, JAKMIP2, JAZF1, JDP2, JMJD7, JMJD7-PLA2G4B, JPH3, JUN, JUP, KANK4, KBTBD11, KBTBD13, KCNA3, KCNAB2, KCP, KCTD11, KCTD12, KCTD19, KCTD9, KIAA0513, KIAA1549L, KIDINS220, KIF1C, KIFC1, KIRREL1, KIRREL2, KLF11, KLF12, KLF2, KRT1, KRT10, KRT18, KRT32, KRT7, KRT72, KRT81, KRTAP1-3, KRTAP19-2, KRTAP19-8, KRTAP20-1, KRTAP4-7, KRTAP6-1, L1TD1, LAMB2, LAMB3, LAMC1, LAPTM4A, LAPTM4B, LAPTM5, LARP6, LAT, LAT2, LBH, LCE1A, LCE1B, LCE1C, LCE1D, LCE1E, LCE3E, LCK, LDLR, LEF1, LGALS1, LGALS3, LGALS9, LGALS9C, LHFPL4, LHX3, LIMD1, LIMS2, LIN52, LIN54, LINGO3, LIPM, LMBR1, LMNA, LMNB1, LMNB2, LMNTD2, LMO1, LMX1B, LNPEP, LNPK, LPAR5, LPAR6, LPGAT1, LPP, LPXN, LRBA, LRFN4, LRP12, LRP3, LRRC1, LRRC24, LRRC28, LRRC38, LRRC40, LRRC7, LRRD1, LRWD1, LSM14B, LSM5, LSM7, LSP1, LST1, LTA4H, LTB, LTBP3, LTK, LY6E, LY6G6D, LYG1, LYL1, LYPLA1, LYST, LZTS1, MAB21L2, MACF1, MAFA, MAFB, MAFK, MAG, MAGEA12, MAL, MAMSTR, MAP1A, MAP2, MAP2K1, MAP3K5, MAP3K8, MAP4, MAP4K4, MAPK9, MAPRE1, MARCKS, MARK2, MAS1L, MB21D2, MBOAT1, MBP, MCAM, MCMBP, MDH1B, MDK, MDM4, ME3, MEAK7, MECOM, MED14, MED25, MED7, MEF2A, MEF2D, MEFV, MEGF8, MESP1, MEST, METRNL, METTL21A, MEX3A, MFAP4, MFSD1, MGA, MGAT4A, MGLL, MGP, MGST2, MICOS10, MIDEAS, MINDY4, MKLN1, MKNK2, MLC1, MLLT11, MLLT6, MMP17, MMP19, MNX1, MOB1B, MOCS3, MORC4, MPC1, MPIG6B, MPP3, MRC2, MRPL14, MRPL20, MRPL28, MRPL41, MRPL53, MRPS21, MSI2, MT-ATP8, MT-CO2, MT-CYB, MT-ND4, MT-ND4L, MT-ND5, MT1A, MT1B, MT1H, MT3, MTHFD1L, MTMR6, MTRES1, MTRFR, MTSS2, MTURN, MTUS1, MVP, MX1, MYBL1, MYCN, MYCT1, MYH14, MYL12A, MYLK, MYMK, MYO18A, MYOM2, MYRF, MYT1, MZF1, N4BP2, NAA35, NADK2, NAMPT, NANOG, NANOS1, NANP, NBEAL1, NBEAL2, NBPF10, NBPF15, NCAM1, NCAPG, NCK2, NCKAP1L, NCOA4, NDRG1, NDRG2, NDRG4, NDST3, NDUFA12, NDUFA6, NDUFAF5, NDUFB1, NDUFB2, NDUFB8, NDUFS2, NECTIN1, NECTIN2, NECTIN3, NELL2, NET1, NETO2, NEXN, NF1, NFASC, NFAT5, NFE2, NFIL3, NFKBIA, NFXL1, NGFR, NID2, NIF3L1, NIN, NINL, NIPAL3, NKD2, NKX2-5, NKX3-1, NLGN4X, NLRC3, NLRX1, NMB, NMNAT3, NMRAL1, NMRK1, NMT1, NOC2L, NOL6, NOMO1, NOTCH1, NOTCH3, NPB, NPDC1, NPPC, NQO2, NR1D2, NRARP, NREP, NRIP1, NRROS, NSF, NSMF, NT5C, NT5M, NTN1, NTN5, NTNG2, NTRK3, NTSR1, NUMBL, NUP42, NUP58, NXF3, OBSCN, OCIAD2, OGN, OLFM4, OLFML2B, OPLAH, OR2A2, OR2H1, OR2M7, OR5L2, OR7G1, ORAI1, OS9, OSBPL5, OSCAR, OSGIN1, OSM, OSTF1, OTUD1, P2RX1, P2RX5, P2RY8, PABPC4, PADI2, PAG1, PAK1, PANX1, PARD3, PARP10, PARP14, PARP8, PAX6, PAXBP1, PBXIP1, PCBD2, PCBP3, PCDHGA2, PCED1A, PCGF5, PCSK5, PCYOX1L, PCYT1B, PDCD1, PDE12, PDE3B, PDE4C, PDE4DIP, PDE6H, PDE9A, PDIA5, PDK1, PEBP4, PECAM1, PELI3, PEX39, PFDN1, PFDN6, PFKFB2, PFKFB3, PFKL, PFKM, PFKP, PFN1, PGAP6, PGBDF, PGGHG, PGM2, PGM2L1, PGPEP1L, PHC2, PHC3, PHF19, PHF2, PHF20L1, PHOSPHO1, PHOSPHO2-KLHL23, PHPT1, PHTF2, PIGT, PIGW, PIGZ, PIK3R1, PIKFYVE, PIM1, PINK1, PIP4P2, PIPOX, PIR, PITPNM2, PKD1, PKIG, PKN2, PLA2G2A, PLA2G5, PLAAT4, PLAC1, PLAU, PLCB1, PLEKHA1, PLEKHA6, PLEKHA7, PLEKHA8, PLEKHF2, PLEKHG2, PLEKHG3, PLEKHG4, PLK2, PLK3, PLPP1, PLPP3, PLPP4, PLSCR1, PLXDC2, PLXNA1, PLXND1, PMVK, PNMA2, PNPLA2, POGK, POLA2, POLI, POLR2F, POMC, POR, POTED, POTEM, POU2AF1, POU4F1, POU4F3, PPA2, PPAN-P2RY11, PPDPF, PPEF1, PPFIA1, PPFIBP1, PPIL3, PPM1N, PPP1CA, PPP1R14A, PPP1R9B, PPTC7, PPY, PQBP1, PRAF2, PRAM1, PRB1, PRB3, PRCP, PRDM13, PRDM8, PRDX1, PRELID1, PREX1, PRKAA1, PRKACB, PRKAG3, PRKCB, PRKCI, PRKD2, PRLHR, PRNP, PROCR, PRPS1, PRPS1L1, PRR11, PRR5, PRSS36, PRSS57, PRUNE2, PSAP, PSAT1, PSD4, PSMB10, PSMB9, PSMC3, PSPC1, PTAFR, PTBP3, PTCD3, PTCRA, PTDSS1, PTK2B, PTK7, PTMA, PTMS, PTOV1, PTPN22, PTPN3, PTPN6, PTPRCAP, PTPRD, PTPRK, PTPRN2, PTTG1IP, PUDP, PUM2, PURA, PXN, QPRT, QSOX1, RAB11FIP3, RAB11FIP4, RAB15, RAB24, RAB28, RAB2A, RAB2B, RAB32, RAB33A, RAB35, RAB37, RAB3GAP1, RAB40AL, RAB43, RAB7B, RAB8B, RABAC1, RABGAP1L, RAC1, RAC3, RAD54B, RADIL, RALGAPA1, RALGDS, RAN, RANBP2, RAPGEF6, RAPH1, RASA4, RASAL3, RASGRP1, RASGRP2, RASIP1, RASSF5, RAVER1, RB1, RBAK-RBAKDN, RBBP9, RBM38, RCBTB2, RCN1, RCOR2, RCOR3, RDM1, RECK, REEP2, REEP4, REEP5, RENBP, REPIN1, RERG, RETN, RETREG1, RETSAT, REX1BD, REXO1, RFFL, RGL4, RGPD1, RGPD5, RGPD6, RGS10, RGS12, RGS3, RHBDD2, RHBDL1, RHEX, RHOB, RHOBTB2, RHOH, RHOU, RIC3, RIMBP3, RIMKLA, RINL, RIOK2, RIPK4, RIPOR2, RMI1, RMND5B, RNASE13, RNASE6, RNASEL, RND3, RNF13, RNF145, RNF146, RNF150, RNF152, RNF182, RNF216, RNF220, RNF222, RNF32, RNF43, ROPN1L, RORA, RORC, RPL21, RPL36A-HNRNPH2, RPL39L, RPP25, RPS14, RPS18, RPS27L, RPS6KA3, RPS6KA5, RRAS2, RRBP1, RSPH1, RSPRY1, RTN4R, RTP4, RUBCN, RUFY2, RXFP4, RXRA, RYK, S100A1, S100A10, S100A9, S100B, S1PR1, S1PR2, S1PR4, SAMD13, SAP30L, SAPCD2, SARDH, SASH3, SAT1, SAT2, SATB1, SBK1, SCAF11, SCARB2, SCARF1, SCGB3A1, SCML2, SCN2B, SCN3A, SCN4B, SCPEP1, SCRN2, SCUBE1, SDCBP2, SDCCAG8, SEL1L3, SELENOH, SELENON, SELENOW, SELP, SEMA6B, SERHL2, SERPINB1, SERTAD1, SETBP1, SEZ6L2, SFT2D1, SFT2D2, SFXN2, SFXN5, SGSH, SH2D1A, SH2D3C, SH3BGRL3, SH3BP4, SH3BP5, SH3BP5L, SH3GL3, SH3KBP1, SH3TC1, SHANK3, SHISA2, SHISA4, SHISA5, SHQ1, SIPA1, SIRAL2, SIRPG, SLA, SLC12A6, SLC16A5, SLC17A9, SLC1A5, SLC22A16, SLC22A31, SLC22A5, SLC25A11, SLC25A13, SLC25A24, SLC25A27, SLC25A30, SLC25A37, SLC27A1, SLC27A4, SLC29A1, SLC2A1, SLC2A11, SLC30A7, SLC32A1, SLC36A1, SLC36A4, SLC37A1, SLC38A2, SLC39A7, SLC39A8, SLC40A1, SLC44A1, SLC44A2, SLC45A3, SLC4A8, SLC51A, SLC71A1, SLC9B1, SLFN11, SLIT1, SLMAP, SLX9, SMAD3, SMARCA4, SMARCB1, SMARCD3, SMC2, SMCO4, SMG1, SMG5, SMIM14, SMIM24, SMOX, SMUG1, SNCA, SNCB, SNORC, SNTB2, SNTG2, SNX24, SNX29, SNX4, SNX6, SNX8, SOCS3, SOX3, SP140, SP3, SP8, SPANXB1, SPATA21, SPATA2L, SPATS2L, SPEF1, SPHK1, SPINDOC, SPIRE2, SPN, SPNS2, SPNS3, SPOCK2, SPON1, SPOP, SPPL2A, SPR, SPSB1, SPSB2, SPTLC2, SPTSSA, SQOR, SRD5A3, SRGAP2, SRGN, SRPRA, SRRD, SSH2, ST14, ST3GAL1, ST3GAL5, STAG2, STAG3, STARD3, STAT2, STAT5A, STK17B, STK32C, STRA6, STT3B, STX1A, STXBP1, STXBP4, SUB1, SUCLG2, SUN1, SUN2, SUPT3H, SUSD4, SUSD6, SVOPL, SYCE1, SYCE2, SYN2, SYNE1, SYNE4, SYNGR1, SYNGR4, SYTL1, TAC3, TACC2, TAF1B, TAF5L, TAGLN2, TARBP2, TARP, TAS1R3, TAS2R30, TASP1, TBC1D2, TBCD, TBL1X, TBX21, TCEAL5, TCEAL6, TCF12, TCF25, TCF4, TCF7, TCF7L2, TCHH, TCL1B, TENT5A, TEP1, TEX19, TEX30, TFDP1, TFEB, TFRC, TGFB3, THBS1, THY1, TIAL1, TIGD3, TIMM17B, TIMP1, TIMP2, TINAGL1, TJP2, TKT, TLCD5, TLE1, TLE4, TLR5, TLR9, TM7SF2, TMA7, TMC6, TMC8, TMED2, TMED9, TMEM106A, TMEM109, TMEM131L, TMEM132C, TMEM135, TMEM158, TMEM179, TMEM266, TMEM38B, TMEM86B, TMEM92, TMEM97, TMOD3, TMPO, TMSB4X, TMX4, TNF, TNFRSF13C, TNFRSF21, TNFRSF4, TNFRSF8, TNFSF4, TNFSF9, TNK2, TNNT1, TNRC18, TNS1, TNXB, TOLLIP, TOR3A, TPM1, TPM4, TPP1, TPPP, TPRG1L, TPSG1, TPST1, TRAM2, TRAP1, TRAPPC1, TRAPPC10, TRIB1, TRIB2, TRIB3, TRIM14, TRIM58, TRIO, TRIP12, TRIR, TRMT2A, TRMT2B, TRMT6, TRPS1, TRPV2, TRRAP, TSC22D1, TSKU, TSLIG1, TSLIG3C, TSPAN10, TSPAN11, TSPOAP1, TSR2, TST, TTC3, TTC7B, TTC9C, TUBA3D, TUBB2A, TUBE1, TUBGCP3, TWIST1, TXNDC12, TYMP, TYSND1, UBASH3A, UBE2D3, UBE2E1, UBE2E2, UBE2F, UBE2W, UBL3, UBL4A, UBLCP1, UBR2, UBR5, UBXN2A, UCK2, UCP2, UCP3, UFD1, UFL1, UGDH, UHRF1, UHRF2, UMODL1, UNC119, UNCX, UQCR10, URGCP, USP1, USP16, USP17L2, USP18, USP33, UTRN, UVSSA, VAMP8, VAV1, VCL, VEGFA, VEGFB, VIM, VIPR2, VPREB1, VPS13B, VPS41, VSIG10, VWA1, VWCE, VWDE, WASF2, WASHC2C, WASL, WDFY3, WDR19, WDR24, WHAMM, WIPF1, WIPI2, WNK2, WSB2, WSCD2, WT1, XBP1, XKR9, XPNPEP2, XXYLT1, XYLT1, XYLT2, YAE1, YBEY, YBX3, YPEL1, YPEL4, YWHAE, YY1, ZBED3, ZBED4, ZBTB21, ZBTB25, ZBTB35, ZC3H7B, ZCCHC14, ZCCHC3, ZCWPW1, ZDHHC2, ZDHHC20, ZDHHC23, ZDHHC9, ZFHX3, ZFP36, ZFP69B, ZFTA, ZIC4, ZMIZ1, ZMYM2, ZNF107, ZNF157, ZNF182, ZNF219, ZNF28, ZNF280D, ZNF318, ZNF326, ZNF331, ZNF347, ZNF354B, ZNF385A, ZNF518A, ZNF521, ZNF543, ZNF622, ZNF658, ZNF746, ZNF750, ZNF770, ZNF837, ZNF843, ZNHIT6, ZNRF1, ZRSR2, ZSWIM8, ZXDC, ZZZ3
Column: ncomms11171-s4.xlsx-all_sig-GeneSymbol
Caption: Supplementary Data 3Full micro-array data from TCF7 versus GATA3 shRNA transduced RPMI-8402 cells, 48 hours following transduction. Data shows average of 2 independent experiments

Genes (1074): A1BG, ABCA1, ABCA7, ABCB6, ABHD11, ABHD17A, ABHD17C, ABHD5, ABITRAM, ABLIM1, ABLIM2, ABRACL, ACADS, ACSS1, ADA, ADAMTS19, ADARB1, ADAT1, ADAT3, ADCK1, ADCK5, ADCY3, ADCY7, ADD3, ADGRB2, ADGRL3, ADPRS, AFAP1L2, AFDN, AGAP3, AGO2, AGTPBP1, AHI1, AKR1A1, ALDH1A2, ALDH2, AMBRA1, AMMECR1, ANGPT1, ANKFY1, ANKRD1, ANKRD16, ANKRD20A1, ANKRD23, ANKRD46, ANKRD9, ANKS6, ANTXR1, ANXA2R, APBB1IP, APLN, APRT, AQP3, ARAP2, ARF3, ARHGAP12, ARHGAP21, ARHGAP29, ARHGAP4, ARHGAP45, ARHGDIB, ARHGEF10, ARHGEF3, ARHGEF7, ARID1B, ARID5A, ARIH2, ARL17A, ARPC1A, ARPP21, ARRDC2, ARSA, ASB1, ASIC1, ASNS, ATE1, ATF1, ATF5, ATF7IP2, ATG2A, ATP11B, ATP6V0A1, ATP6V0A4, ATP6V1C1, ATP7A, ATP8A2, ATXN3, ATXN7L1, AXIN2, B3GALT4, B9D1, BAGE, BAGE4, BAMBI, BASP1, BAZ1A, BBS4, BCDIN3D, BCL6, BCL7C, BCL9L, BCLAF3, BCOR, BDH1, BEND4, BID, BIK, BIRC3, BLOC1S6, BLVRA, BLVRB, BMF, BMI1, BMP2K, BNIPL, BORCS7, BTBD17, BTBD6, BTG3, BTNL8, C12orf75, C19orf12, C2CD2L, C4BPB, C6orf52, C8orf82, CA2, CADM1, CALM3, CALML3, CAMK1D, CAMK2D, CAMK2N2, CAMK4, CAPS2, CARD16, CASP10, CAVIN3, CBFA2T2, CCAR1, CCDC102A, CCDC167, CCDC18, CCDC186, CCDC28B, CCDC7, CCDC88B, CCDC88C, CCNG2, CD1B, CD2, CD27, CD300A, CD3D, CD40LG, CD53, CD6, CD63, CD9, CDC25B, CDC34, CDC37, CDK5RAP1, CDKL5, CDON, CDR2L, CELA1, CENPN, CFAP184, CFAP92, CFAP97, CFH, CFTR, CGN, CHID1, CHKB, CHMP4A, CHN2, CHRNA3, CHRNB1, CHRNE, CHST12, CIB2, CIZ1, CLCF1, CLCN5, CLDN5, CLEC2D, CLEC7A, CMTM1, CMTM2, CMTM4, CMTM8, CNIH3, CNKSR3, CNN2, CNOT12, CNPY4, COA6, COIL, COL17A1, COL4A1, COMMD3, COMMD5, COMTD1, COPG2, COQ10A, COQ7, CORO1A, CORO1B, CORO6, COX6A1, CPA2, CPA4, CPA5, CR2, CRABP1, CREB1, CREB5, CRIP1, CROCC, CRYAA, CSAG1, CSAG2, CSAG3, CSF1, CSNK2A1, CST3, CST5, CSTF3, CTHRC1, CTNNAL1, CTNNB1, CTSG, CTSO, CTTN, CTTNBP2, CUL5, CWF19L1, CXCR5, CXXC1, CXXC4, CYFIP1, CYRIB, CYSTM1, D2HGDH, DACH1, DBN1, DCAF10, DCAF4, DCAF5, DCAF6, DCDC2, DCLK2, DDR1, DDX47, DDX60, DDX60L, DEAF1, DECR1, DEF8, DENND4C, DERA, DGAT1, DGKA, DHX33, DIP2C, DISP2, DKK1, DLK2, DMAC2, DMPK, DNAH14, DNAJB13, DNAJB2, DNPH1, DNTT, DOCK5, DOCK7, DPP7, DPY19L4, DRAM1, DUS3L, DYNC2I2, DYNLL1, DYNLL2, DYNLT2B, DYRK2, EAPP, EBLN2, ECHDC1, ECHDC2, ECRG4, EFCAB3, EFNA1, EFNB2, EFR3A, EGLN1, EIF1B, EIF2B4, ELAPOR1, ELFN2, ELOC, EMB, EMP2, ENDOG, ENHO, ENTPD2, EOGT, EPB41, EPB41L2, EPB41L5, EPC1, EPHB6, EPOP, ERP27, ETNK1, EVI2A, EVL, EWSR1, EXOC7, F3, FAM110A, FAM117B, FAM124B, FAM149A, FAM151A, FAM177A1, FAM184A, FAM50A, FAM53B, FAM89A, FANCD2, FARP1, FARS2, FAT1, FBXL17, FBXO15, FBXW5, FDXR, FGD3, FGFR1, FGFR2, FGFR3, FHIP2A, FHL2, FJX1, FKBP1A, FLCN, FLOT1, FLYWCH1, FNBP1, FNBP4, FOXJ3, FRMD4A, FRMPD3, FXN, FYTTD1, G2E3, G3BP2, GAB3, GABARAPL2, GABPB2, GABRB2, GABRD, GAD2, GADD45A, GADD45G, GAL, GALNT14, GALNT18, GALT, GARRE1, GATD3, GCC2, GCHFR, GDAP1, GDF11, GDPD1, GFUS, GGA2, GGACT, GIMAP6, GIMAP7, GLCCI1, GLDC, GLIPR2, GMDS, GNA11, GNG10, GNPTAB, GOLGA4, GOLGA6C, GOLGA8A, GPATCH2, GPR160, GPR162, GPRIN1, GPS1, GRAMD1C, GRAMD4, GRID1, GRM8, GSR, GSTO1, GTF2A1, GTF2A2, GYPC, GZMB, GZMH, H2AC13, H2AC21, H2BC12, H2BC14, H3C10, H3C2, H3C4, H3C7, H3C8, HACD1, HAUS7, HBEGF, HCFC2, HCST, HDAC2, HDHD2, HEBP1, HECA, HECTD2, HELZ2, HERC2, HERC4, HERC6, HES5, HES6, HMGN5, HNRNPA2B1, HNRNPA3, HNRNPUL1, HOMER3, HOOK3, HSDL2, HTATIP2, HTATSF1, HTR2A, HYI, ICOS, ID1, ID3, IFI16, IFI44, IFT43, IGF1R, IGFBP5, IL15, IL17RA, IL7, ING2, ING3, INPP4A, INVS, IRAG2, IRS1, IRX3, IRX4, ISCU, ISG15, ITGA4, ITGAL, ITGB2, ITGB5, ITPR2, ITPR3, JAK3, JAKMIP1, JAZF1, JMJD7, JMJD7-PLA2G4B, KANK4, KBTBD11, KCNA3, KCNAB2, KCTD12, KCTD9, KIAA1549L, KIDINS220, KIF1C, KIRREL1, KLF12, KLF2, KRT1, KRT10, KRT18, KRT32, KRT72, KRTAP20-1, KRTAP6-1, L1TD1, LARP6, LAT, LBH, LCK, LEF1, LIMD1, LIMS2, LIN54, LMBR1, LMNTD2, LMO1, LNPEP, LNPK, LPAR6, LPGAT1, LPP, LPXN, LRP12, LRRC1, LRRC24, LRRC28, LRRC38, LRRC40, LRRC7, LRWD1, LSM14B, LSM5, LST1, LTB, LTBP3, LY6E, LYG1, LYST, LZTS1, MAFB, MAGEA12, MAL, MAP2K1, MAP3K5, MAP3K8, MAPK9, MARCKS, MARK2, MAS1L, MB21D2, MBOAT1, MCMBP, MDH1B, MDM4, MED14, MED25, MED7, MEF2A, MESP1, MEST, METTL21A, MFSD1, MGA, MGAT4A, MGP, MKLN1, MKNK2, MLLT11, MLLT6, MNX1, MOB1B, MORC4, MPC1, MPP3, MRPL14, MRPL20, MRPL28, MRPL41, MRPL53, MRPS21, MSI2, MTHFD1L, MTMR6, MTRES1, MTRFR, MTUS1, MVP, MX1, MYL12A, MYOM2, MYT1, MZF1, N4BP2, NAA35, NADK2, NANOG, NANOS1, NANP, NBEAL1, NBEAL2, NBPF10, NBPF15, NCAM1, NCAPG, NCK2, NCOA4, NDRG1, NDRG2, NDST3, NDUFA12, NDUFA6, NDUFAF5, NDUFB1, NDUFB2, NDUFB8, NDUFS2, NECTIN3, NELL2, NETO2, NEXN, NF1, NFASC, NFAT5, NFIL3, NFKBIA, NFXL1, NGFR, NIF3L1, NINL, NKD2, NLGN4X, NLRX1, NMB, NMNAT3, NMRAL1, NMRK1, NOTCH3, NPDC1, NPPC, NRARP, NREP, NRIP1, NSF, NSMF, NT5C, NTN1, NUP42, NUP58, OBSCN, OCIAD2, OGN, OLFML2B, OPLAH, OR7G1, OSTF1, OTUD1, PADI2, PAK1, PANX1, PARD3, PARP10, PARP14, PARP8, PAX6, PAXBP1, PCBD2, PCBP3, PCDHGA2, PCED1A, PCGF5, PCSK5, PDCD1, PDE12, PDE3B, PDE4DIP, PDE6H, PDE9A, PELI3, PEX39, PFDN1, PFKFB2, PGAP6, PGBDF, PGM2, PGM2L1, PGPEP1L, PHC2, PHC3, PHF2, PHF20L1, PHOSPHO2-KLHL23, PHPT1, PHTF2, PIGZ, PIK3R1, PIKFYVE, PIM1, PINK1, PIP4P2, PITPNM2, PKIG, PKN2, PLA2G5, PLAAT4, PLCB1, PLEKHA1, PLEKHA7, PLEKHA8, PLEKHF2, PLEKHG2, PLEKHG3, PLEKHG4, PLK2, PLK3, PLPP3, PLSCR1, PLXDC2, PLXNA1, PLXND1, PMVK, POLA2, POLI, POR, POTED, POTEM, PPEF1, PPFIA1, PPIL3, PPP1CA, PPP1R9B, PPTC7, PQBP1, PRDX1, PRELID1, PRKAA1, PRKACB, PRKCI, PRKD2, PRR11, PSAP, PSAT1, PSD4, PSMB10, PSMB9, PSMC3, PSPC1, PTBP3, PTCD3, PTCRA, PTK2B, PTMA, PTOV1, PTPN22, PTPN3, PTPN6, PTPRK, PUM2, PURA, PXN, RAB11FIP3, RAB15, RAB24, RAB28, RAB2A, RAB2B, RAB32, RAB35, RAB3GAP1, RAB40AL, RAB43, RABGAP1L, RAC1, RAD54B, RADIL, RALGAPA1, RAN, RANBP2, RAPGEF6, RASAL3, RASGRP1, RASSF5, RB1, RBM38, RCBTB2, RCOR2, RCOR3, RDM1, RECK, RENBP, RETN, RETREG1, REX1BD, RFFL, RGPD1, RGPD5, RGPD6, RGS10, RHBDD2, RHOB, RHOU, RIC3, RIMBP3, RIMKLA, RINL, RIOK2, RIPK4, RIPOR2, RMI1, RMND5B, RNASE6, RNASEL, RND3, RNF13, RNF145, RNF152, RNF182, RNF216, RNF43, RORC, RPL36A-HNRNPH2, RPL39L, RPS27L, RRAS2, RSPRY1, RTP4, RUBCN, RUFY2, RXRA, RYK, S100A10, S100A9, S100B, S1PR1, S1PR2, SAMD13, SAP30L, SAPCD2, SARDH, SAT1, SAT2, SATB1, SBK1, SCAF11, SCARB2, SCML2, SCN3A, SCPEP1, SCRN2, SDCBP2, SDCCAG8, SELENOH, SELENOW, SERHL2, SERTAD1, SETBP1, SFT2D1, SFT2D2, SFXN2, SGSH, SH2D1A, SH3BP5, SH3GL3, SH3KBP1, SH3TC1, SHISA2, SHQ1, SIPA1, SIRAL2, SIRPG, SLC12A6, SLC16A5, SLC17A9, SLC22A16, SLC22A5, SLC25A11, SLC25A24, SLC27A4, SLC29A1, SLC30A7, SLC36A1, SLC38A2, SLC44A1, SLC44A2, SLC4A8, SLC51A, SLC9B1, SLFN11, SLMAP, SLX9, SMARCA4, SMC2, SMCO4, SMG1, SMG5, SMIM14, SMOX, SMUG1, SNCA, SNORC, SNTB2, SNTG2, SNX24, SNX29, SNX4, SNX6, SNX8, SOX3, SP140, SP3, SPANXB1, SPATA2L, SPATS2L, SPEF1, SPIRE2, SPON1, SPOP, SPPL2A, SPR, SPSB1, SPSB2, SPTSSA, SQOR, SRD5A3, SRGN, SRRD, SSH2, ST3GAL1, ST3GAL5, STAG2, STAG3, STARD3, STAT2, STK17B, STK32C, STRA6, STX1A, STXBP4, SUB1, SUCLG2, SUN1, SUPT3H, SYCE1, SYN2, TAF1B, TARBP2, TARP, TAS2R30, TASP1, TBC1D2, TBCD, TBL1X, TCF12, TCF25, TCF7, TCHH, TCL1B, TEP1, TEX30, TGFB3, TIAL1, TIGD3, TIMM17B, TIMP1, TJP2, TLE1, TM7SF2, TMA7, TMC6, TMC8, TMED2, TMEM106A, TMEM131L, TMEM132C, TMEM135, TMEM158, TMEM38B, TMOD3, TMPO, TMSB4X, TNF, TNFRSF13C, TNFSF4, TNFSF9, TOLLIP, TPM1, TPRG1L, TRAP1, TRAPPC1, TRAPPC10, TRIB1, TRIB2, TRIB3, TRIM14, TRIO, TRIP12, TRMT2A, TRMT6, TRPS1, TRRAP, TSC22D1, TSLIG1, TSLIG3C, TSR2, TTC3, TTC9C, TUBE1, TUBGCP3, UBASH3A, UBE2D3, UBE2E1, UBE2E2, UBE2F, UBE2W, UBL3, UBL4A, UBLCP1, UBR2, UBR5, UBXN2A, UCP2, UFD1, UFL1, UGDH, UHRF2, UNC119, UQCR10, URGCP, USP1, USP16, USP18, USP33, UTRN, VAMP8, VAV1, VCL, VEGFA, VEGFB, VIPR2, VPS13B, VPS41, VWCE, WASL, WDFY3, WDR19, WDR24, WHAMM, WIPF1, WNK2, WSB2, YAE1, YBEY, YWHAE, YY1, ZBED4, ZBTB25, ZBTB35, ZC3H7B, ZCCHC3, ZDHHC2, ZDHHC20, ZDHHC23, ZFP69B, ZMYM2, ZNF107, ZNF219, ZNF280D, ZNF318, ZNF326, ZNF331, ZNF347, ZNF354B, ZNF518A, ZNF543, ZNF622, ZNF750, ZNF770, ZNF837, ZRSR2, ZSWIM8, ZXDC, ZZZ3
Column: ncomms11171-s4.xlsx-high_in_shRNA_GATA3-GeneSymbol
Caption: Supplementary Data 3Full micro-array data from TCF7 versus GATA3 shRNA transduced RPMI-8402 cells, 48 hours following transduction. Data shows average of 2 independent experiments

Genes (802): AAK1, ABCC1, ABHD2, ABT1, ABTB1, ACAA2, ACAD10, ACBD4, ACOT11, ACSF3, ACTN4, ADA2, ADAMTS7, ADCYAP1, ADGRG1, ADGRL2, ADORA2B, AEBP1, AGPAT2, AGPAT4, AHDC1, AHSP, AIDA, AIF1L, AK2, AKAP12, AKR1C1, AKR1C3, AKR1C4, AKT1, ALCAM, ALG3, AMIGO3, AMN, AMPD3, AMZ1, ANGPTL6, ANKRD33B, ANKRD37, ANTXR2, ANXA2, ANXA3, APOBEC3C, APOBEC3D, APOBEC3F, APOBEC3G, APOBEC3H, APOE, APOL6, AR, ARHGAP26, ARHGAP42, ARL2, ARMC1, ARVCF, ASB13, ASB9, ASF1B, ASH2L, ASPHD1, ATF3, ATG9B, ATP1A1, ATP1A3, ATP1B1, ATP2B4, ATP5F1C, ATP6V0E2, AUTS2, AVPI1, AZIN1, B4GALT3, BAHCC1, BATF, BATF3, BBC3, BCL2L15, BCR, BMERB1, BMX, BNIP3, BRI3BP, BST2, BTF3, C14orf93, C16orf54, C16orf89, C20orf141, C21orf58, C3, C5orf58, C8orf58, C9orf43, CACNA1C, CALR, CALU, CALY, CAMK2G, CAMKK1, CAPN2, CAPZB, CARM1, CARMIL2, CBFA2T3, CBR3, CCDC180, CCDC33, CCDC69, CCDC78, CCL1, CCN1, CCNJL, CCR10, CCRL2, CCS, CD247, CD28, CD34, CD4, CD44, CD5, CD52, CD72, CDADC1, CDH22, CDH4, CDK3, CDKN2A, CDKN3, CEL, CENPF, CERCAM, CFAP107, CFAP68, CGRRF1, CHAT, CHCHD10, CHRNA9, CHST6, CIB3, CIMAP1D, CLDN7, CLEC4M, CLSTN3, CNTD1, COL24A1, COL5A1, COMT, COQ8A, CORO2A, CPVL, CPXM2, CRACR2B, CREB3L2, CREG1, CRTC1, CSRP1, CTCF, CTDSPL, CTNNBL1, CTRC, CTSA, CTSC, CTSD, CTSF, CTSH, CXCL16, CXXC5, CYB5R3, CYFIP2, CYGB, CYP4F8, CZIB, DAND5, DCST2, DHCR24, DHCR7, DHRS7, DIABLO, DIPK1B, DMTN, DNM1L, DPEP1, DPEP3, DQX1, DRD4, DSCAML1, DSTN, DUOXA1, DUSP1, DYRK3, EBF4, EBPL, ECE2, ECHDC3, ECM1, EDEM2, EEF2, EFEMP1, EGFL7, EHD2, EIF4EBP1, EIF4G3, EIF5AL1, ELMO1, EMID1, EMILIN1, EML4, EMX1, EN2, ENDOD1, ENO1, ENSA, EPB41L1, ERBB2, ERG, ERGIC1, ERLN, ERP29, ETS2, EVX1, EXOC3L1, EXOG, EXT2, F11R, F2RL2, FADS1, FADS2, FAM117A, FAM216A, FAM3B, FAM43A, FAM78A, FASN, FBRSL1, FBXW11, FCER1G, FDFT1, FGR, FHDC1, FHL1, FKBP4, FKBP7, FMN1, FOXO1, FRAT2, FSD1, FSTL1, FUZ, FXYD2, FXYD5, FXYD6, GADD45B, GALM, GALNT2, GALNT6, GANAB, GBF1, GBP4, GBP5, GCNT1, GFI1B, GFRA3, GJC2, GLI4, GLRX2, GLYCTK, GNA12, GNAI2, GNAZ, GNS, GPA33, GPAT2, GPD2, GPR146, GPR150, GPR68, GPR88, GPSM1, GPT2, GRIN2C, GTF3C5, GZMA, H1-0, H2AC8, H3-3B, H3C15, H3C3, HAGHL, HAPLN3, HCFC1, HDAC5, HDGF, HDGFL1, HEMGN, HEXB, HFE, HHEX, HK1, HMGCR, HOXA10, HOXA5, HOXA6, HOXA9, HOXB2, HOXB3, HOXB4, HOXB5, HOXB6, HOXC4, HS6ST1, HSPG2, HTT, HYKK, ICAM2, ID2, IDH1, IER2, IFFO2, IFI6, IFITM2, IGFALS, IGLL1, IGSF8, IKZF2, IL1RAPL1, IL32, IL40, IL9R, IMPDH2, INPP5D, INPPL1, INSIG1, IQGAP2, IQSEC2, IQSEC3, IRAG1, IRF5, IRX1, ISG20, ITGA6, ITM2C, ITPKB, JAKMIP2, JDP2, JPH3, JUN, JUP, KBTBD13, KCP, KCTD11, KCTD19, KIAA0513, KIFC1, KIRREL2, KLF11, KRT7, KRT81, KRTAP1-3, KRTAP19-2, KRTAP19-8, KRTAP4-7, LAMB2, LAMB3, LAMC1, LAPTM4A, LAPTM4B, LAPTM5, LAT2, LCE1A, LCE1B, LCE1C, LCE1D, LCE1E, LCE3E, LDLR, LGALS1, LGALS3, LGALS9, LGALS9C, LHFPL4, LHX3, LIN52, LINGO3, LIPM, LMNA, LMNB1, LMNB2, LMX1B, LPAR5, LRBA, LRFN4, LRP3, LRRD1, LSM7, LSP1, LTA4H, LTK, LY6G6D, LYL1, LYPLA1, MAB21L2, MACF1, MAFA, MAFK, MAG, MAMSTR, MAP1A, MAP2, MAP4, MAP4K4, MAPRE1, MBP, MCAM, MDK, ME3, MEAK7, MECOM, MEF2D, MEFV, MEGF8, METRNL, MEX3A, MFAP4, MGLL, MGST2, MICOS10, MIDEAS, MINDY4, MLC1, MMP17, MMP19, MOCS3, MPIG6B, MRC2, MT-ATP8, MT-CO2, MT-CYB, MT-ND4, MT-ND4L, MT-ND5, MT1A, MT1B, MT1H, MT3, MTSS2, MTURN, MYBL1, MYCN, MYCT1, MYH14, MYLK, MYMK, MYO18A, MYRF, NAMPT, NCKAP1L, NDRG4, NECTIN1, NECTIN2, NET1, NFE2, NID2, NIN, NIPAL3, NKX2-5, NKX3-1, NLRC3, NMT1, NOC2L, NOL6, NOMO1, NOTCH1, NPB, NQO2, NR1D2, NRROS, NT5M, NTN5, NTNG2, NTRK3, NTSR1, NUMBL, NXF3, OLFM4, OR2A2, OR2H1, OR2M7, OR5L2, ORAI1, OS9, OSBPL5, OSCAR, OSGIN1, OSM, P2RX1, P2RX5, P2RY8, PABPC4, PAG1, PBXIP1, PCYOX1L, PCYT1B, PDE4C, PDIA5, PDK1, PEBP4, PECAM1, PFDN6, PFKFB3, PFKL, PFKM, PFKP, PFN1, PGGHG, PHF19, PHOSPHO1, PIGT, PIGW, PIPOX, PIR, PKD1, PLA2G2A, PLAC1, PLAU, PLEKHA6, PLPP1, PLPP4, PNMA2, PNPLA2, POGK, POLR2F, POMC, POU2AF1, POU4F1, POU4F3, PPA2, PPAN-P2RY11, PPDPF, PPFIBP1, PPM1N, PPP1R14A, PPY, PRAF2, PRAM1, PRB1, PRB3, PRCP, PRDM13, PRDM8, PREX1, PRKAG3, PRKCB, PRLHR, PRNP, PROCR, PRPS1, PRPS1L1, PRR5, PRSS36, PRSS57, PRUNE2, PTAFR, PTDSS1, PTK7, PTMS, PTPRCAP, PTPRD, PTPRN2, PTTG1IP, PUDP, QPRT, QSOX1, RAB11FIP4, RAB33A, RAB37, RAB7B, RAB8B, RABAC1, RAC3, RALGDS, RAPH1, RASA4, RASGRP2, RASIP1, RAVER1, RBAK-RBAKDN, RBBP9, RCN1, REEP2, REEP4, REEP5, REPIN1, RERG, RETSAT, REXO1, RGL4, RGS12, RGS3, RHBDL1, RHEX, RHOBTB2, RHOH, RNASE13, RNF146, RNF150, RNF220, RNF222, RNF32, ROPN1L, RORA, RPL21, RPP25, RPS14, RPS18, RPS6KA3, RPS6KA5, RRBP1, RSPH1, RTN4R, RXFP4, S100A1, S1PR4, SASH3, SCARF1, SCGB3A1, SCN2B, SCN4B, SCUBE1, SEL1L3, SELENON, SELP, SEMA6B, SERPINB1, SEZ6L2, SFXN5, SH2D3C, SH3BGRL3, SH3BP4, SH3BP5L, SHANK3, SHISA4, SHISA5, SLA, SLC1A5, SLC22A31, SLC25A13, SLC25A27, SLC25A30, SLC25A37, SLC27A1, SLC2A1, SLC2A11, SLC32A1, SLC36A4, SLC37A1, SLC39A7, SLC39A8, SLC40A1, SLC45A3, SLC71A1, SLIT1, SMAD3, SMARCB1, SMARCD3, SMIM24, SNCB, SOCS3, SP8, SPATA21, SPHK1, SPINDOC, SPN, SPNS2, SPNS3, SPOCK2, SPTLC2, SRGAP2, SRPRA, ST14, STAT5A, STT3B, STXBP1, SUN2, SUSD4, SUSD6, SVOPL, SYCE2, SYNE1, SYNE4, SYNGR1, SYNGR4, SYTL1, TAC3, TACC2, TAF5L, TAGLN2, TAS1R3, TBX21, TCEAL5, TCEAL6, TCF4, TCF7L2, TENT5A, TEX19, TFDP1, TFEB, TFRC, THBS1, THY1, TIMP2, TINAGL1, TKT, TLCD5, TLE4, TLR5, TLR9, TMED9, TMEM109, TMEM179, TMEM266, TMEM86B, TMEM92, TMEM97, TMX4, TNFRSF21, TNFRSF4, TNFRSF8, TNK2, TNNT1, TNRC18, TNS1, TNXB, TOR3A, TPM4, TPP1, TPPP, TPSG1, TPST1, TRAM2, TRIM58, TRIR, TRMT2B, TRPV2, TSKU, TSPAN10, TSPAN11, TSPOAP1, TST, TTC7B, TUBA3D, TUBB2A, TWIST1, TXNDC12, TYMP, TYSND1, UCK2, UCP3, UHRF1, UMODL1, UNCX, USP17L2, UVSSA, VIM, VPREB1, VSIG10, VWA1, VWDE, WASF2, WASHC2C, WIPI2, WSCD2, WT1, XBP1, XKR9, XPNPEP2, XXYLT1, XYLT1, XYLT2, YBX3, YPEL1, YPEL4, ZBED3, ZBTB21, ZCCHC14, ZCWPW1, ZDHHC9, ZFHX3, ZFP36, ZFTA, ZIC4, ZMIZ1, ZNF157, ZNF182, ZNF28, ZNF385A, ZNF521, ZNF658, ZNF746, ZNF843, ZNHIT6, ZNRF1
Column: ncomms11171-s4.xlsx-high_in_shRNA_TCF1-GeneSymbol
Caption: Supplementary Data 3Full micro-array data from TCF7 versus GATA3 shRNA transduced RPMI-8402 cells, 48 hours following transduction. Data shows average of 2 independent experiments

Paper: PMC4823830 (part 3 of 4)
